Paper: PMC12007191
Source: Rummagene, which extracts columns of genes from supplementary tables. Genes are given as human symbols even where the study used another organism, and not in the table's order.

Column: 12974_2025_3436_MOESM2_ESM.docx-2-Cytokine_human
Genes (9): IL10, IL13, IL17A, IL17F, IL2, IL22, IL4, IL5, IL6
